Paper: PMC3073900
Source: Rummagene, which extracts columns of genes from supplementary tables. Genes are given as human symbols even where the study used another organism, and not in the table's order.

Column: 1471-2121-12-12-S1.XLS-Feuil1-Unnamed_24
Caption: to adhesion molecules such as Von Willebrand Endothelial Cell Adhesion molecule and Protocadherin (Table **1**)  Additional file 1HN-fold change 4  Click here for file
Genes (94): PPP1R9A, ALPL, RIPOR2, MARVELD2, RBP4, PLEC, IGSF3, TSPAN13, TM4SF20, KCNN4, CYTL1, SPX, OLFM1, CTSC, PAQR5, NRN1, ADORA1, IGF2BP3, MAN1C1, OXCT2, TSPAN2, PCDHA11, HOXA11, RTN4RL1, PCDHB2, ITGB8, OPCML, NOG, TRPV2, EYA4, CKMT2, OLFM2, PAX8, SLC40A1, CALB2, KIT, SNTG2, HR, SMOC2, SLC5A11, ARL17B, HAPLN1, AQP1, HMGA2, SYCE1, PTPRE, H1-2, PERM1, CYP4X1, CCN6, TNFRSF10A, AMIGO1, CX3CL1, RNF128, CLEC14A, TFPI2, BDKRB1, PLAC8, DMKN, HAND2, DUSP2, TNNT3, KDM5D, ECRG4, DPYSL4, ADGRG1, LAMA1, ASPN, EREG, ITGA2, PPAT, FBXW10, PRPH2, INA, PLEKHA6, RNF112, CCL2, FCGBP, IGFBP2, PLCB4, SLC14A2, DUSP26, SYNGR2, ZSCAN31, FAM43B, HTRA3, LDB3, HHEX, ELANE, FTCD, ECHDC3, ADAMTS3, SOST, IFITM1

Column: 1471-2121-12-12.nxml--Gene
Caption: Comparative analysis of transcriptome from MSC cultured at P**2**  Ten first deregulated genes at P2 in hypoxiaSMOC2PLEKHA6DMKNKITLAMA1SNTG2GPR56OXCT2NOGHOXA11
Genes (10): OXCT2, HOXA11, DMKN, SMOC2, PLEKHA6, SNTG2, KIT, NOG, LAMA1, ADGRG1
